Gene lists read by software from the paper's tables and supplementary files (Rummagene). Names were converted to human gene symbols, whatever the organism studied; row order is not kept.

Genes (5): AQP1, LRPAP1, NDUFB6, PVR, WBP2NL
Column: main.nxml-Table_1-Unnamed_2

Paper: PMC11840548
